Source: Rummagene, which extracts columns of genes from supplementary tables. Genes are given as human symbols even where the study used another organism, and not in the table's order.

Genes (6): PER2, NR1D1, CLOCK, CRY1, PER1, CRY2
Column: Table_3.xlsx-Sheet1-Table_S3_Pearson_s_correlation_coefficient_for_the_concentrations_of_circadian_clock_genes_and_inflammatory_cytokines_in_the_mice_lung_tissues
Caption: genes ( Figure 2G ). The correlation coefficient and p-value have been listed in **Table S3**  Pearson’s correlation coefficient for the concentrations of circadian clock genes and inflammatory cytokines in the mice lung tissues. Pearson’s correlation coefficient was used to measure the strength of the relationship between the two variables. *p < 0.05, **p < 0.01  Click here for additional data file

Paper: PMC9732258
